Paper: PMC12813057
Gene lists read by software from the paper's tables and supplementary files (Rummagene). Names were converted to human gene symbols, whatever the organism studied; row order is not kept.

Column: DataSheet1.pdf-3-Unnamed_1
Genes (16): ICOS, NCAM1, KLRK1, CD40, CTLA4, NCR3, ICOSLG, HAVCR2, PDCD1LG2, TNFRSF4, CD86, LAG3, CD274, CD69, KLRC2, KLRC1
